Source: Rummagene, which extracts columns of genes from supplementary tables. Genes are given as human symbols even where the study used another organism, and not in the table's order.

Genes (13): MDFIC ST7 TES CFTR WNT2 CAV2 CAPZA2 CTTNBP2 ASZ1 FOXP2 TFEC ANKRD7 CAV1
Column: ijms-24-10247.pdf-1-Unnamed_0

Paper: PMC10299157
